Paper: PMC9483895 (part 6 of 8)
Source: Rummagene, which extracts columns of genes from supplementary tables. Genes are given as human symbols even where the study used another organism, and not in the table's order.

Column: 438_2022_1954_MOESM8_ESM.xlsx-ltr7-248_genes_linked_with_at_least_4_LTR7_loci
Caption: Supplementary Table S4 (XLSX 289 KB)
Genes (245): ACTRT1 ADAMTS2 ADCY2 ADCY8 ADGRB3 ADGRL2 ADGRL3 ADGRL4 AGTPBP1 AGTR2 AJAP1 AMOT AMY1C ANO3 ANXA10 API5 APP ATF7IP2 ATG16L1 ATXN7L3B AUTS2 AVL9 BBX BCKDHB BTLA C1GALT1 CA10 CAAP1 CADM2 CCDC90B CD2 CD200 CDH12 CDH18 CDH2 CDH8 CDY2B CENPC CHIC1 CHRM3 CHST2 CNTN6 CNTNAP2 CNTNAP5 COBL COXFA4 CPXCR1 CRIM1 CSMD3 CST8 CST9L CT83 CTNND2 CXADR DCC DDX18 DIAPH2 DMD DMRTB1 DPH6 DPP10 DUSP19 EFEMP1 EFR3A EPHA5 EPM2A ESR1 EYS F3 FAM124B FAM133A FAM135B FAR2 FAT4 FGF10 FGF12 FIGN FLRT2 FOLH1 FSTL5 GAL GALC GAS1 GBE1 GHITM GOT2 GPC5 GRAMD2B GRB14 GRID2 GRIN2A GRIN2B GRM7 GRM8 GRPR GULP1 GYPC HECTD2 HS3ST1 HS3ST5 HTR2C HTR7 IGSF11 IL1RAPL1 INPP5D IZUMO3 KBTBD2 KCND2 KCNJ3 KCNK12 KCNT2 KHDRBS3 KIF20B KIF2B KLHL13 KLHL4 LBX1 LMNB1 LMO3 LRFN5 LRP8 LRRC3B LRRC4C LRRIQ3 LRRN3 LRRTM1 LRRTM4 LUZP2 MAGEC2 MCTP2 MMP12 MMP13 MMRN1 MSH6 MXRA5 NAALADL2 NAF1 NCKAP1 NEGR1 NLGN4X NLGN4Y NMBR NNT NRG3 NRXN1 NXPH1 OLFM4 OR4C13 OR5H14 OR5H2 OSBPL11 OTOL1 OXSM PABPC4L PABPC5 PCDH10 PCDH11Y PCDH19 PCDH20 PCDH7 PCDH9 PCGF5 PHAX PIK3C3 PLA2G4A POM121L12 POT1 PPARGC1A PPP2R3B PPP6R3 PRCP PRKX PRR20C PTGFRN PTPRD PYDC2 PYGL RAB28 RBMY1B REG3G RERGL RHOU RIT2 ROBO1 RPL10L RPL22L1 RPS4Y2 RUNX1T1 S100G SEMA6A SERPINE2 SHOX SLC16A7 SLC44A3 SLC7A14 SLIT2 SLITRK1 SLITRK4 SLITRK5 SLITRK6 SMARCA2 SMARCAD1 SNX19 SORCS1 SPOCK1 SPOCK3 SPRY2 SRY SVIP TBL1XR1 TECRL TENM4 TENT4A TENT5A TFPI TGIF2LX TGIF2LY THAP5 TLX1 TMEFF2 TMEM131 TMEM47 TOM1L1 TRAPPC8 TRHDE TRPC7 TRPS1 TSLIG3A TYRP1 UBASH3B USP25 USP9Y UTRN VLDLR VRK2 VWA3B YTHDF3 ZBBX ZC4H2 ZNF354C ZNF486 ZNF608 ZNF804A ZNF83 ZNF90

Column: 438_2022_1954_MOESM8_ESM.xlsx-ltr7-Gene_3
Caption: Supplementary Table S4 (XLSX 289 KB)
Genes (60): AMOT ATXN7L3B AVL9 BTLA CCDC90B CD200 CDH2 CSMD3 CTNND2 CXADR DDX18 DMD DPH6 DPP10 EFEMP1 EPHA5 F3 FLRT2 FSTL5 GOT2 GRID2 GRPR GULP1 HS3ST1 HTR7 IL1RAPL1 KBTBD2 KCNK12 KHDRBS3 KIF20B LMNB1 LRFN5 LRRN3 LRRTM4 LUZP2 MSH6 NLGN4X PABPC5 PCDH11Y PCDH7 PHAX PLA2G4A PPARGC1A PRCP PRKX PTPRD RHOU RIT2 SEMA6A SHOX SMARCAD1 TFPI TMEFF2 TMEM131 TRPS1 USP25 VWA3B ZNF486 ZNF608 ZNF90

Column: 438_2022_1954_MOESM8_ESM.xlsx-ltr7-109_genes_linked_with_at_least_5_LTR7_loci
Caption: Supplementary Table S4 (XLSX 289 KB)
Genes (109): AMOT ANO3 ANXA10 ATXN7L3B AVL9 BTLA CADM2 CCDC90B CD200 CDH12 CDH2 CDH8 CHIC1 CNTNAP2 CSMD3 CT83 CTNND2 CXADR DDX18 DMD DPH6 DPP10 EFEMP1 EPHA5 F3 FAM135B FAT4 FLRT2 FSTL5 GOT2 GRID2 GRM8 GRPR GULP1 HS3ST1 HS3ST5 HTR2C HTR7 IL1RAPL1 KBTBD2 KCNK12 KHDRBS3 KIF20B KIF2B KLHL13 LMNB1 LRFN5 LRRN3 LRRTM4 LUZP2 MCTP2 MMRN1 MSH6 NAALADL2 NAF1 NLGN4X NLGN4Y NMBR NRG3 NXPH1 OLFM4 OTOL1 PABPC4L PABPC5 PCDH10 PCDH11Y PCDH7 PHAX PIK3C3 PLA2G4A POT1 PPARGC1A PRCP PRKX PTPRD RAB28 RBMY1B RERGL RHOU RIT2 ROBO1 RPS4Y2 S100G SEMA6A SHOX SLC16A7 SLC44A3 SMARCAD1 SPOCK3 TBL1XR1 TECRL TFPI TGIF2LX TGIF2LY THAP5 TMEFF2 TMEM131 TRAPPC8 TRHDE TRPC7 TRPS1 TYRP1 USP25 USP9Y VRK2 VWA3B ZNF486 ZNF608 ZNF90

Column: 438_2022_1954_MOESM8_ESM.xlsx-ltr7-Gene_4
Caption: Supplementary Table S4 (XLSX 289 KB)
Genes (28): AMOT ATXN7L3B AVL9 CSMD3 CXADR DMD EPHA5 GOT2 GULP1 HS3ST1 KBTBD2 KHDRBS3 LMNB1 LRRN3 LUZP2 NLGN4X PCDH11Y PCDH7 PHAX PPARGC1A PRKX SEMA6A TFPI TMEFF2 USP25 VWA3B ZNF486 ZNF608

Column: 438_2022_1954_MOESM8_ESM.xlsx-ltr7-57_genes_linked_with_at_least_6_LTR7_loci
Caption: Supplementary Table S4 (XLSX 289 KB)
Genes (57): AMOT ANXA10 ATXN7L3B AVL9 CDH8 CHIC1 CSMD3 CT83 CXADR DMD EPHA5 FAT4 GOT2 GULP1 HS3ST1 HTR2C KBTBD2 KHDRBS3 KIF2B KLHL13 LMNB1 LRRN3 LUZP2 MMRN1 NAALADL2 NLGN4X NLGN4Y NMBR NXPH1 OTOL1 PABPC4L PCDH10 PCDH11Y PCDH7 PHAX POT1 PPARGC1A PRKX RBMY1B RERGL ROBO1 RPS4Y2 SEMA6A SPOCK3 TBL1XR1 TECRL TFPI TGIF2LX THAP5 TMEFF2 TRHDE TYRP1 USP25 VRK2 VWA3B ZNF486 ZNF608

Column: 438_2022_1954_MOESM8_ESM.xlsx-ltr7-Gene_5
Caption: Supplementary Table S4 (XLSX 289 KB)
Genes (9): CXADR EPHA5 GOT2 LMNB1 LUZP2 PRKX SEMA6A TMEFF2 USP25

Column: 438_2022_1954_MOESM8_ESM.xlsx-ltr7-12_genes_linked_with_at_least_7_LTR7_loci
Caption: Supplementary Table S4 (XLSX 289 KB)
Genes (12): CXADR EPHA5 GOT2 LMNB1 LUZP2 NLGN4Y PRKX SEMA6A SPOCK3 TMEFF2 TRHDE USP25

Column: 438_2022_1954_MOESM8_ESM.xlsx-ltr7_ltr5_Hs-Gene
Caption: Supplementary Table S4 (XLSX 289 KB)
Genes (246): ACO1 ADAMTS16 ADAMTS2 ADAMTS3 ADGRA3 ADGRL2 ADRA2C AK4 ALDH3B2 ALG1L2 AMOT ANXA1 AOPEP APBB1IP ATG3 ATL2 ATP12A ATXN7L3B AUTS2 BARD1 BICD1 BPNT2 BTG3 C1GALT1 CAAP1 CAB39 CACNA2D3 CAMK1G CAPN13 CASP10 CCZ1B CDH18 CDH2 CDH26 CDH4 CDH6 CENPC CHD1L CHODL CHST9 CLEC4D CLEC6A CNGA3 COL12A1 COL14A1 COL22A1 CR1 CR1L CRLF3 CSMD3 CST1 CST2 CTH CTSO CTSV CYP1B1 DAB2IP DCAF12L1 DDX6 DEPTOR DET1 DNAJC15 DSEL EEA1 EEF2KMT EFNA5 ENSA ENTPD6 EPHA5 EPHA7 F11R FAAH2 FAM20A FBL FGF10 FGF13 FLRT2 FOXA1 FRAT2 FRG2C FSTL5 FXYD4 GALC GGT1 GJA5 GOLPH3L GOSR1 GRIA3 GRIK3 GRM4 H3-5 HCN1 HELZ HENMT1 HEY2 HGSNAT HPGD HS6ST1 HTR7 HYCC1 IDH1 IPO8 IRAK1BP1 IRX1 ITLN1 ITLN2 JAK1 JRKL KCND2 KCNK9 KCNT2 KCTD7 KHDRBS3 KIF20B KIF26B KLF7 KLF8 KLRG2 LGALS12 LRIG3 LRRC37A3 LUZP2 MAN1A1 MANEA MATN1 MEI4 MERTK MLN MRPS30 MTLN MTRR MX1 MYADM NAT2 NDUFAF7 NHS NIT2 NLRP12 NMUR1 NNT NOCT NOVA1 NPFFR2 NPY NR2F1 NR2F2 NUAK1 NUDT4 OLFML3 PABPC5 PARP4 PCDH11Y PDE10A PDE4B PDE5A PDGFC PFKP PHF3 PHKA1 PHKB PIWIL3 PLA2G4A PLAAT4 PLOD2 PLXDC2 PLXNA2 PPARGC1A PPP2R2D PRDX4 PRKCQ PRLR PRODH PRR16 PSD3 PSMC4 PSMD12 PTCHD1 PTPRD PTPRT PTPRU PYGB RAB6C RAPGEF2 RASGEF1A RBFOX1 REEP3 RPSA RRAGB SCG2 SEMA5A SEMA6A SENP2 SFMBT2 SHOX SLC47A1 SLC6A6 SLC7A11 SLCO4C1 SLITRK2 SMYD3 SNX9 SORBS2 SPIDR SPTLC2 SSTR1 ST8SIA4 STXBP6 SYT6 TBC1D23 THBS2 THOC2 TIMM50 TLR3 TMEFF2 TMEM64 TMEM87B TMTC1 TOM1L1 TPST1 TRAM1L1 TRH TYW1 UNC93B1 UQCRFS1 VSTM2A VWA3B WDR27 XPC YTHDC1 ZDHHC14 ZFP14 ZIC3 ZNF486 ZNF492 ZNF565 ZNF578 ZNF611 ZNF615 ZNF675 ZNF701 ZNF718 ZNF730 ZNF737 ZNF808 ZNF83 ZNF90

Column: 438_2022_1954_MOESM8_ESM.xlsx-ltr7_ltr5_Hs-377_LTR7-linked_genes_among_935_LTR5_Hs_linked_genes
Caption: Supplementary Table S4 (XLSX 289 KB)
Genes (372): ABCC12 ABCC4 ACO1 ADAM18 ADAM2 ADAMTS16 ADAMTS2 ADAMTS3 ADARB2 ADCYAP1 ADGRA3 ADGRL2 ADGRL3 ADGRL4 ADRA2C AK4 ALDH3B2 ALG1L2 ALOX12B ALOX15B AMELY AMOT AMY1C ANKRD7 ANXA1 AOPEP APBB1IP ATG3 ATL2 ATP12A ATP23 ATXN7L3B AUTS2 BARD1 BICD1 BPNT2 BPY2 BRINP3 BTG3 C1GALT1 C21orf91 CAAP1 CAB39 CACNA2D3 CAMK1G CAPN13 CASP10 CCDC180 CCZ1B CD109 CDH18 CDH19 CDH2 CDH26 CDH4 CDH6 CDY1 CDY1B CEACAM20 CENPC CENPS CHD1L CHD6 CHODL CHST9 CLEC4D CLEC6A CNGA3 CNTN3 COL12A1 COL14A1 COL22A1 CPAP CPO CR1 CR1L CRLF2 CRLF3 CRYGA CSMD3 CST1 CST2 CTH CTSO CTSV CYP1B1 DAB2IP DAZ2 DCAF12L1 DDX3Y DDX6 DEFB131A DEPTOR DET1 DIPK2A DMRTC1B DNAJC15 DRD5 DSEL EEA1 EEF2KMT EFNA5 ENOX1 ENSA ENTPD6 EPHA5 EPHA7 EYS F11R FAAH2 FAM110B FAM135B FAM20A FBL FBXO8 FGF10 FGF13 FLRT2 FOXA1 FOXD4L6 FRAT2 FRG2C FRK FSTL5 FXYD4 GAD2 GALC GGT1 GJA5 GLRX3 GOLPH3L GOSR1 GRIA3 GRIK3 GRM4 GRM8 H3-5 HCN1 HELZ HENMT1 HEY2 HGSNAT HPGD HS3ST5 HS6ST1 HSFY2 HTR2C HTR7 HYCC1 IDH1 IGSF23 IPO8 IRAK1BP1 IRX1 ITLN1 ITLN2 JAK1 JRKL KCND2 KCNE4 KCNK9 KCNT2 KCNU1 KCTD7 KDM5D KHDRBS3 KIF20B KIF26B KIF2B KLF7 KLF8 KLHL1 KLRG2 KRTAP5-11 LGALS12 LIPI LOC102724594 LRIG3 LRRC37A3 LRRC4C LRRIQ3 LRRTM3 LUC7L2 LUZP2 MAN1A1 MANEA MATN1 MCTP2 MEI4 MERTK METTL4 MIS18BP1 MLN MOBP MRPS30 MTLN MTRR MX1 MYADM NAALADL2 NAT2 NBPF6 NCR1 NDST3 NDUFAF7 NEGR1 NHS NIT2 NLGN4Y NLRP12 NMUR1 NNT NOCT NOVA1 NPFFR2 NPY NR2F1 NR2F2 NUAK1 NUDT4 OLFM4 OLFML3 OR4C15 OR5AS1 OR8I2 OSBPL11 OTOP1 PABPC3 PABPC5 PARP4 PCDH11Y PDE10A PDE4B PDE5A PDGFC PFKP PHF3 PHKA1 PHKB PIK3C3 PIWIL3 PLA2G4A PLAAT4 PLOD2 PLSCR2 PLXDC2 PLXNA2 POT1 POTED PPARGC1A PPP1R3A PPP2R2D PRDX4 PRKCQ PRLR PRODH PRR16 PSD3 PSMC4 PSMD12 PTCHD1 PTGER3 PTPRD PTPRT PTPRU PYGB RAB6C RAG2 RAPGEF2 RASGEF1A RBFOX1 RBMY1B RBMY1J REEP3 RNF112 RPS4Y2 RPSA RRAGB SCG2 SEMA5A SEMA6A SENP2 SFMBT2 SHOX SLC16A7 SLC25A52 SLC39A10 SLC47A1 SLC6A6 SLC7A11 SLCO4C1 SLITRK2 SMIM30 SMYD3 SNX9 SORBS2 SPATA31A1 SPIDR SPMAP2 SPOCK1 SPTLC2 SSTR1 ST8SIA4 STXBP6 SULT6B1 SVIP SYT6 TAF11L14 TBC1D23 TBC1D32 TBL1XR1 TBL1Y TECRL TEX13C TEX44 TGIF2LX TGIF2LY THBS2 THOC2 TIMM50 TLR3 TMEFF2 TMEM114 TMEM64 TMEM87B TMPRSS11B TMPRSS15 TMTC1 TOM1L1 TPST1 TRAM1L1 TRAPPC8 TREH TRH TRHDE TRIM27 TRPC7 TSPY1 TSPY2 TUBA3C TYRP1 TYW1 UNC93B1 UQCRFS1 USP9Y UTY VSTM2A VWA3B VWC2L WDR27 XPC YTHDC1 ZDHHC14 ZFP14 ZIC3 ZNF486 ZNF492 ZNF565 ZNF578 ZNF611 ZNF615 ZNF675 ZNF701 ZNF718 ZNF728 ZNF730 ZNF737 ZNF808 ZNF83 ZNF90 ZNF98 ZXDB

Column: 438_2022_1954_MOESM6_ESM.xlsx-2957_LTR7-Term_22
Caption: Supplementary Table S2 (XLSX 23675 KB)
Genes (262): AHR AIRE AR ATF1 ATF2 ATF3 BACH1 BATF BCL11A BCL11B BCL3 BCLAF1 BCOR BHLHE40 BMI1 BRCA1 BRF1 BRF2 CBFB CBX3 CCND1 CCNE1 CCNT2 CDKN1B CDKN2AIP CDX2 CEBPA CEBPB CEBPD CEBPZ CHD1 CHD7 CIITA CLOCK CNOT3 CREB1 CREM CTCF CTNNB1 CUX1 DACH1 DLX4 E2F1 E2F2 E2F4 E2F6 EBF1 EED EGR1 ELF1 ELK1 ELK4 EMX2 EP300 EPAS1 ERG ESR1 ESR2 ESRRA ESRRB ETS1 ETS2 EZH2 FLI1 FOS FOXA1 FOXA2 FOXM1 FOXP3 GABPB1 GATA1 GATA2 GATA3 GATA4 GFI1B GLI1 GLIS2 GTF2B GTF3C2 HCFC1 HDAC2 HDAC8 HEY1 HIF1A HMGN3 HNF1A HNF1B HNF4A HNF4G HOXD13 HSF1 HTT IKZF1 ILF2 ILF3 IRF1 IRF3 IRF4 IRF6 IRF8 JARID2 JUN JUNB JUND KAT2A KDM5A KDM5B KDM6A KLF4 KLF5 KLF7 KRT7 LMO2 LMO4 LMX1B LYL1 MAFK MAX MAZ MBD4 MEF2A MEF2C MEIS1 MITF MTA3 MTF2 MXI1 MYB MYBL1 MYBL2 MYC MYCN NACC1 NANOG NCOA1 NCOR1 NEUROD1 NFATC1 NFE2 NFE2L2 NFIC NFKB1 NFYA NFYB NOD2 NOTCH1 NR0B1 NR1I2 NR2C2 NR2F2 NR3C1 NR4A1 NR4A2 NRF1 PADI4 PAX3 PAX5 PBX3 PCGF2 PDX1 PHC1 PHF8 PML POLE POLR2A POLR3A POU2F2 POU3F2 POU4F1 POU5F1 PPARD PPARG PPARGC1A PRDM1 PRDM14 RAD21 RARA RARG RCOR1 RCOR2 RCOR3 REST RFX5 RNF2 RUNX1 RUNX3 RXRA SALL1 SALL4 SETDB1 SIN3A SIN3B SIRT3 SIRT6 SIX5 SMAD1 SMAD2 SMAD3 SMAD4 SMARCA4 SMARCB1 SMARCC1 SMARCC2 SMC3 SOX17 SOX2 SP1 SP2 SP3 SPI1 SREBF1 SREBF2 SRF STAT1 STAT2 STAT3 STAT4 STAT5A STAT5B STAT6 SUZ12 TAF1 TAF7 TAL1 TARDBP TBL1XR1 TBP TBX3 TCF12 TCF3 TCF4 TCF7L2 TCOF1 TET1 TFAP2A TFAP2C TFEB THAP1 THAP11 TP53 TP63 TRIM28 UBTF UPF1 USF1 USF2 VDR WRNIP1 WT1 XRCC4 YAP1 YY1 ZBTB33 ZBTB7A ZBTB7B ZEB1 ZFP42 ZFPM2 ZNF143 ZNF217 ZNF652 ZZZ3

Column: 438_2022_1954_MOESM6_ESM.xlsx-2957_LTR7-Term_23
Caption: Supplementary Table S2 (XLSX 23675 KB)
Genes (280): AAR2 AATF ABCC8 ABL1 ACTA1 ACTB ACTG1 ADA2 ADH1A AGO1 AGO2 AKT1 ALB ALG1 APC APP AQP9 AR ARF1 ARF6 ARRB1 ARRB2 ATG12 ATM ATN1 ATP6V1B1 ATXN1 BCL2 BEX3 BMS1 BRCA1 BTK CALM1 CALM3 CAMK2A CASP3 CASP8 CAV1 CBL CCDC85B CCT2 CCT3 CCT4 CCT8 CD40LG CDC42 CDH1 CDK1 CDK2 CDK4 CDK5 CEP41 CHD3 CHUK CLPB CLTC COPS5 COPS6 CREB1 CREBBP CRK CSNK1E CSNK2A1 CSNK2A2 CTNNB1 CUL1 DDX19B DLG4 DNAJC2 DNM1 DYNLL1 EEF1A1 EEF1G EGFR EIF1B ENG EP300 EPB41 ERBB2 ESR1 ESR2 EWSR1 FLNA FOS FYN GABARAP GABARAPL1 GABARAPL2 GCN1 GNAI2 GNAI3 GRB2 GRIN1 GRIN2B GSK3B GSTK1 H2AX H3C1 HDAC1 HDAC2 HDAC3 HDAC4 HGS HNRNPA1 HNRNPK HSP90AA1 HSP90AB1 HSPA1A HSPA5 HSPA8 HSPD1 HTT IGF1R IKBKB IKBKE IKBKG IL7R INSR IRS1 ITGB1 JAK1 JAK2 JUN KAT2A KAT5 LCK LSM1 LYN MAP1LC3A MAP1LC3B MAP3K1 MAP3K14 MAP3K3 MAP3K7 MAPK1 MAPK10 MAPK13 MAPK14 MAPK3 MAPK8 MAPK9 MCC MCM2 MDFI MDM2 MED19 MEPCE MTOR MYC NAF1 NCK1 NCOR1 NEDD4 NEDD4L NFKB1 NFKB2 NFKBIA NPM1 NR3C1 NR4A2 PABPC1 PAK1 PARP1 PCNA PDCD11 PDGFRB PEX2 PFDN1 PHLDA3 PIK3CA PIK3R1 PIN1 PLCG1 PLCG2 PLK1 PMP2 POLR2A PPP1CA PPP2CA PPP2R1A PRKAB1 PRKACA PRKACB PRKCA PRKCB PRKCD PRKCE PRKCZ PRKDC PRKG1 PTK2 PTP4A3 PTPN11 PTPN6 PWP2 RAC1 RAF1 RB1 RELA RFC1 RHOA RIF1 RNPS1 RO60 RPA2 RPL27A RPL3 RPL5 RPL7A RPLP0 RPN1 RPS27A RPS3 RPS6KA3 RTN1 RUVBL1 RUVBL2 SACM1L SAMM50 SDHA SEC63 SETDB1 SFN SGK1 SHC1 SIN3A SKP1 SLC2A4 SMAD1 SMAD2 SMAD3 SMAD4 SMAD9 SMARCA4 SMURF1 SMURF2 SNCA SP1 SQSTM1 SRC SRRM2 STAT1 STAT3 SUMO1 SUMO2 SYK TAF1 TAF2 TAF6 TAF9 TBP TCP1 TGFBR1 TNFRSF1A TNFRSF1B TNIK TOP1 TP53 TRAF2 TRAF3IP2 TRAF6 TRIM21 TUBB UBA1 UBB UBC UBE2I UBQLN4 USP7 VCL VHL VIM XPO1 XRCC6 YWHAB YWHAE YWHAG YWHAH YWHAQ YWHAZ

Column: 438_2022_1954_MOESM6_ESM.xlsx-562_OS-Genes_2
Caption: Supplementary Table S2 (XLSX 23675 KB)
Genes (38): ACTA1 APC AR ARX CACNB2 CALCR CASP8 CTNNB1 DNAH5 ERCC4 F13A1 FANCL FBN1 GHR GLI2 IFNG KCNH2 KCNJ2 LAMA2 LRPPRC MITF MN1 MRPL3 MSH6 NR4A2 PRF1 PSEN1 RNASEH2B SLC6A5 SMPD1 SOX2 TCF12 THBS2 TLL1 TMEM67 TTC8 VANGL1 ZFPM2

Column: 438_2022_1954_MOESM6_ESM.xlsx-562_OS-Genes_6
Caption: Supplementary Table S2 (XLSX 23675 KB)
Genes (65): ADCYAP1 BACH1 BASP1 BCL11B CENPE COL4A2 CXCL14 DCC DMD DRD5 DSC3 DSCAM EBF1 EDNRB EFEMP1 EPHA3 ERBB4 F13A1 FEZF2 FGF13 FHIT GBE1 GJA1 GRM1 HPGD ID2 IQGAP2 KLHL14 KPNA2 LRP1B LRRK1 MAF NAP1L1 NPAS3 NR2F2 NRP1 NRP2 PAWR PBX3 PCDH9 PCLO PCSK1 PKP2 PLP1 PRF1 RBFOX1 ROBO1 ROR2 RYR2 SATB2 SEMA5A SFMBT2 SLIT2 SOX11 SOX4 SOX6 SPRY1 SULF1 TBX18 TCF4 TENM4 TIMP3 TLE4 TPH2 ZWINT

Column: 438_2022_1954_MOESM6_ESM.xlsx-562_OS-Term_22
Caption: Supplementary Table S2 (XLSX 23675 KB)
Genes (246): AHR AIRE AR ATF1 ATF2 ATF3 BACH1 BCL11A BCL11B BCL3 BCLAF1 BCOR BMI1 BRCA1 BRF1 CBFB CBX3 CCND1 CCNE1 CDKN1B CDKN2AIP CEBPA CEBPB CEBPD CEBPZ CHD1 CHD7 CIITA CLOCK CNOT3 CREB1 CREM CTCF CTNNB1 CUX1 DACH1 DLX4 E2F1 E2F2 E2F4 E2F6 EBF1 EED EGR1 ELF1 ELK1 ELK4 EMX2 EP300 EPAS1 ERG ESR1 ESR2 ESRRA ESRRB ETS1 ETS2 EZH2 FLI1 FOS FOXA1 FOXA2 FOXM1 FOXP3 GABPB1 GATA1 GATA3 GATA4 GFI1B GLI1 GLIS2 GTF2B GTF3C2 HCFC1 HDAC2 HDAC8 HEY1 HIF1A HMGN3 HNF1A HNF1B HNF4A HNF4G HOXD13 HSF1 HTT IKZF1 ILF2 ILF3 IRF1 IRF3 IRF4 IRF6 IRF8 JUN JUNB JUND KAT2A KDM5A KDM5B KLF4 KLF5 KLF7 LMO2 LMO4 LMX1B LYL1 MAFK MAX MAZ MBD4 MEF2A MEF2C MEIS1 MITF MTA3 MTF2 MXI1 MYB MYBL2 MYC MYCN NACC1 NANOG NCOA1 NCOR1 NEUROD1 NFATC1 NFE2L2 NFKB1 NFYA NFYB NOD2 NOTCH1 NR0B1 NR1I2 NR2C2 NR2F2 NR3C1 NR4A1 NR4A2 NRF1 PADI4 PAX3 PAX5 PBX3 PCGF2 PDX1 PHC1 PHF8 PML POLE POLR2A POLR3A POU2F2 POU3F2 POU5F1 PPARD PPARG PPARGC1A PRDM1 PRDM14 RAD21 RARA RARG RCOR1 RCOR2 RCOR3 REST RFX5 RNF2 RUNX1 RUNX3 RXRA SALL1 SALL4 SETDB1 SIN3A SIN3B SIRT3 SIX5 SMAD1 SMAD2 SMAD3 SMAD4 SMARCA4 SMARCB1 SMARCC1 SMARCC2 SMC3 SOX17 SOX2 SP1 SP2 SP3 SPI1 SREBF1 SREBF2 SRF STAT1 STAT2 STAT3 STAT4 STAT5A STAT5B STAT6 SUZ12 TAF1 TAF7 TAL1 TARDBP TBL1XR1 TBP TBX3 TCF12 TCF3 TCF4 TCF7L2 TET1 TFAP2A TFAP2C TFEB THAP1 THAP11 TP53 TP63 TRIM28 UBTF UPF1 USF1 USF2 VDR WRNIP1 WT1 YAP1 YY1 ZBTB33 ZBTB7A ZBTB7B ZEB1 ZFP42 ZFPM2 ZNF143 ZNF217 ZNF652 ZZZ3

Column: 438_2022_1954_MOESM6_ESM.xlsx-562_OS-Term_23
Caption: Supplementary Table S2 (XLSX 23675 KB)
Genes (264): AAR2 AATF ABCC8 ABL1 ACTA1 ACTB ACTG1 ADA2 ADH1A AGO1 AGO2 AKT1 ALB ALG1 APC APP AR ARF1 ARF6 ARRB1 ARRB2 ATG12 ATM ATN1 ATP6V1B1 ATXN1 BCL2 BRCA1 BTK CALM1 CALM3 CAMK2A CASP3 CASP8 CAV1 CBL CCDC85B CCT2 CCT3 CCT4 CCT8 CDC42 CDH1 CDK1 CDK2 CDK4 CDK5 CEP41 CHD3 CHUK CLPB CLTC COPS5 COPS6 CREB1 CREBBP CRK CSNK1E CSNK2A1 CSNK2A2 CTNNB1 CUL1 DDX19B DLG4 DNAJC2 DNM1 DYNLL1 EEF1A1 EEF1G EGFR EIF1B ENG EP300 EPB41 ERBB2 ESR1 ESR2 EWSR1 FLNA FOS FYN GABARAP GABARAPL1 GABARAPL2 GNAI2 GNAI3 GRB2 GRIN1 GRIN2B GSK3B GSTK1 H2AX H3C1 HDAC1 HDAC2 HDAC3 HDAC4 HGS HNRNPA1 HNRNPK HSP90AA1 HSP90AB1 HSPA1A HSPA5 HSPA8 HSPD1 HTT IGF1R IKBKB IKBKE IKBKG IL7R INSR IRS1 ITGB1 JAK1 JAK2 JUN KAT2A KAT5 LCK LYN MAP1LC3A MAP1LC3B MAP3K1 MAP3K14 MAP3K3 MAP3K7 MAPK1 MAPK10 MAPK13 MAPK14 MAPK3 MAPK8 MAPK9 MCC MCM2 MDFI MDM2 MED19 MEPCE MTOR MYC NCK1 NCOR1 NEDD4 NEDD4L NFKB1 NFKB2 NFKBIA NPM1 NR3C1 NR4A2 PAK1 PARP1 PCNA PDGFRB PEX2 PFDN1 PHLDA3 PIK3CA PIK3R1 PIN1 PLCG1 PLCG2 PLK1 PMP2 POLR2A PPP1CA PPP2CA PPP2R1A PRKAB1 PRKACA PRKACB PRKCA PRKCB PRKCD PRKCE PRKCZ PRKDC PRKG1 PTK2 PTP4A3 PTPN11 PTPN6 RAC1 RAF1 RB1 RELA RFC1 RHOA RIF1 RNPS1 RO60 RPA2 RPL3 RPL5 RPL7A RPN1 RPS27A RPS3 RPS6KA3 RTN1 RUVBL1 RUVBL2 SACM1L SDHA SETDB1 SFN SGK1 SHC1 SIN3A SKP1 SLC2A4 SMAD1 SMAD2 SMAD3 SMAD4 SMAD9 SMARCA4 SMURF1 SMURF2 SNCA SP1 SQSTM1 SRC SRRM2 STAT1 STAT3 SUMO1 SUMO2 SYK TAF1 TAF6 TAF9 TBP TCP1 TGFBR1 TNFRSF1A TNFRSF1B TNIK TOP1 TP53 TRAF2 TRAF6 TRIM21 TUBB UBA1 UBB UBC UBE2I UBQLN4 USP7 VCL VHL VIM XPO1 XRCC6 YWHAB YWHAE YWHAG YWHAH YWHAQ YWHAZ
